Source: Rummagene, which extracts columns of genes from supplementary tables. Genes are given as human symbols even where the study used another organism, and not in the table's order.

Genes (5): AKT3, TP53, GAPDH, BAX, BCL2
Column: 41598_2025_Article_13439.nxml-Table_1-Gene

Paper: PMC12318145
